Gene lists read by software from the paper's tables and supplementary files (Rummagene). Names were converted to human gene symbols, whatever the organism studied; row order is not kept.

Genes (13): BCL2, GSK3B, PDGFRB, TMPRSS2, PTEN, AR, EP300, PDPK1, FOXO1, ATF4, AKT3, CHUK, IGF1R
Column: biotech-14-00095.nxml-Table_1-Gene

Paper: PMC12730536
